Source: Rummagene, which extracts columns of genes from supplementary tables. Genes are given as human symbols even where the study used another organism, and not in the table's order.

Genes (10): TLR3, ECSIT, UBE2G2, UBE2N, TLR2, MAPK1, ATAT1, GAPDH, TLR6, UBE2H
Column: 3697342.f5.xlsx-Sheet1-Unnamed_1
Caption: Table S5: Prediction of functional effects of nonsynonymous SNPs in selected housekeeping and immune genes  Click here for additional data file

Paper: PMC7008246
